Paper: PMC5772172 (part 3 of 5)
Source: Rummagene, which extracts columns of genes from supplementary tables. Genes are given as human symbols even where the study used another organism, and not in the table's order.

Column: mmc7.xlsx-B_Fig_6H_S6J-Gene_Symbol
Genes (1698): A2M, AAAS, AACS, AASS, ABCA1, ABCB4, ABCC2, ABCC3, ABCD1, ABCG1, ABHD12, ABHD17B, ABI2, ACACA, ACACB, ACADVL, ACAT1, ACAT2, ACBD6, ACE, ACLY, ACO1, ACOT1, ACOT2, ACOT7, ACOT9, ACOX2, ACP2, ACP3, ACP5, ACRBP, ACSL1, ACSL3, ACTA2, ACTG1, ACTMAP, ACTN1, ACY1, ADAP2, ADCK2, ADCY3, ADH5, ADIPOR1, ADNP, ADRA2B, AGAP5, AGO1, AGPAT4, AGPAT5, AIF1, AIFM1, AIFM2, AK4, AKAP10, AKAP11, AKAP12, AKAP5, AKAP8L, AKR1B1, AKR1C3, AKR7A2, AKT3, AKTIP, ALAS1, ALDH1B1, ALDH1L2, ALDH4A1, ALDH7A1, ALG8, ALKBH1, ALPK1, AMMECR1, ANAPC16, ANKHD1, ANKRD12, ANKRD13C, ANKRD27, ANKRD28, ANKRD44, ANKRD52, ANO10, ANXA11, ANXA4, AOAH, AOX1, AP1S1, AP2M1, APCDD1, APEH, APLF, APLP2, APOC1, APOC2, ARAP3, ARB2A, ARF5, ARHGAP11B, ARHGAP15, ARHGAP18, ARHGAP25, ARHGAP35, ARHGEF17, ARHGEF26, ARID2, ARID3A, ARIH2, ARL11, ARL2BP, ARL4A, ARMC7, ARPC4, ARPC4-TTLL3, ARPC5, ARPC5L, ARSD, ARSG, ARVCF, ASH1L, ASL, ASNS, ASPH, ASPHD2, ASXL2, ATF3, ATL2, ATM, ATOSB, ATOX1, ATP10A, ATP1B2, ATP5ME, ATP6AP1, ATP6V1B2, ATP6V1F, B3GALNT1, B4GALT5, BAG1, BAK1, BAZ2A, BBIP1, BCAP31, BCL10, BCL11A, BCL2L1, BCL2L11, BCL2L13, BCL2L2, BCL7A, BEX4, BHLHE41, BIN1, BLCAP, BLMH, BLNK, BLOC1S6, BLTP2, BLVRA, BLVRB, BNIP2, BOD1L1, BRD2, BRF2, BRI3, BRPF3, BTN3A1, BUD23, BUD31, C11orf71, C15orf40, C16orf54, C1QA, C1QB, C1QC, C1orf115, C1orf216, C1orf54, C1orf74, C2, C21orf91, C2CD2L, C3orf62, C5, C6orf120, C6orf52, C7orf25, C8orf44-SGK3, C9orf43, CACNA1G, CACNB1, CACNB3, CALCRL, CALM2, CALR, CALU, CAMKK1, CAMLG, CAMP, CAMTA1, CANX, CAPG, CAPN11, CAPN3, CAPNS2, CARD16, CARD8, CARF, CARS2, CASP2, CAT, CATSPER3, CAV1, CAVIN1, CBL, CCAR1, CCDC122, CCDC142, CCDC149, CCDC167, CCDC170, CCDC32, CCDC39, CCDC71L, CCDC77, CCDC9B, CCL1, CCL18, CCL2, CCL22, CCL24, CCL3, CCND1, CCNT1, CCNT2, CCNYL1, CCRL2, CCT6A, CD101, CD14, CD1A, CD1E, CD276, CD300E, CD44, CD63, CD81, CD9, CD99, CD99L2, CDC40, CDC50A, CDC6, CDH23, CDK13, CDK2, CDK5RAP1, CDK5RAP2, CDKN2AIP, CDR2, CDR2L, CELF3, CELSR1, CELSR2, CENPC, CENPV, CEP20, CEP68, CFAP20, CFAP44, CFAP45, CFLAR, CH25H, CHAC2, CHCHD4, CHCHD7, CHD1, CHD3, CHMP2A, CHMP3, CHST11, CIAO2A, CINP, CISD1, CKAP5, CLCN2, CLCN5, CLDN1, CLDN7, CLEC4D, CLEC4E, CLEC6A, CLINT1, CLN6, CLN8, CLNS1A, CLOCK, CLSTN1, CMAS, CMTM4, CNDP2, CNGA1, CNIH3, CNOT2, CNOT9, CNPY4, CNTD1, COG2, COL1A1, COL6A1, COLGALT1, COMMD1, COMMD7, COPG1, COPG2, COPRS, CORIN, COX20, CPEB1, CPEB3, CPEB4, CPED1, CPNE6, CPNE8, CPQ, CPT1A, CPT2, CRABP2, CRADD, CRB2, CRBN, CREB5, CREBRF, CREBZF, CRKL, CRLF3, CRYGS, CRYL1, CSTB, CSTF1, CTCF, CTF1, CTNNBIP1, CTNS, CTSB, CTSW, CTSZ, CTTN, CYB561A3, CYBB, CYFIP1, CYP1B1, CYP27B1, CYP3A5, DAG1, DALRD3, DAXX, DCAF10, DCAF17, DCAF4, DCDC2, DCP1B, DCPS, DCUN1D3, DCUN1D4, DDB1, DDHD2, DDIAS, DDOST, DDX19B, DDX23, DDX46, DENND11, DENND4A, DEPDC5, DEPDC7, DERL2, DHDDS, DHRS11, DHRS3, DHRSX, DHX29, DHX40, DHX58, DHX8, DIAPH1, DIMT1, DIS3L, DLC1, DLG4, DMXL2, DNAAF2, DNAH1, DNAJA4, DNAJB11, DNAJB2, DNAJB4, DNAJC1, DNAJC30, DNASE1, DOCK1, DPF2, DPP3, DQX1, DRAM1, DSN1, DTD2, DTX1, DUOX1, DUOXA1, DUSP2, DUSP22, DUSP3, DUSP5, DXO, DYNC2I2, DYNLRB1, E2F1, EBP, ECHDC2, ECHDC3, ECM1, EDEM3, EDRF1, EEF1E1, EEF2K, EEF2KMT, EEIG2, EEPD1, EFNA1, EFTUD2, EGLN1, EHHADH, EIF2D, EIF4G2, EIF5AL1, EIF6, ELAC1, ELAVL1, ELK3, ELOVL1, ELOVL5, EMP1, EMSY, ENHO, ENTPD7, EP300, EPAS1, EPC1, EPHX1, EPM2AIP1, EPS8, EPS8L2, ERC1, ERCC4, ERCC5, ERCC6L2, ERGIC1, ERI2, ERP29, ERRFI1, ESAM, ETHE1, ETNK1, ETS2, ETV3, ETV5, EVC, EVI2B, EVI5L, EWSR1, EXD2, EXO5, EXOC8, EYS, F13A1, F3, F5, FABP3, FABP4, FABP5, FADS1, FAHD2A, FAM111A, FAM117B, FAM120C, FAM168A, FAM168B, FAM185A, FAM186B, FAM219A, FAM219B, FAM50A, FARP2, FASTKD1, FBN2, FBP1, FBXL16, FBXO36, FBXO42, FCAR, FCER1G, FCGR2A, FCHSD2, FDPS, FEM1C, FFAR4, FGF11, FGFR1OP2, FGFRL1, FHDC1, FICD, FILIP1L, FKBP15, FLCN, FLI1, FLT1, FMNL3, FMO5, FNIP2, FOSB, FOSL1, FOXO1, FOXO3B, FOXO4, FOXRED2, FRMD4B, FRY, FTL, FUBP1, FXN, FXYD6, FYN, FZD5, FZD7, GAL, GALE, GALNT18, GALNT2, GALT, GCC1, GCNT1, GCNT2, GCSH, GDE1, GDI1, GDI2, GEMIN4, GFOD1, GGA2, GGT1, GIGYF2, GIMAP6, GIMAP7, GINS3, GIPC3, GJD3, GK5, GLB1L, GLCCI1, GLCE, GLRX, GLRX3, GLT8D1, GLUD2, GLUL, GM2A, GMPPA, GNAT2, GNG2, GNL2, GOLGB1, GOLIM4, GOLM2, GON4L, GORAB, GORASP2, GPAT2, GPATCH11, GPATCH4, GPATCH8, GPER1, GPM6B, GPR107, GPR137B, GPR137C, GPR161, GPR65, GPSM3, GRB10, GSTM4, GTF2B, GTF2H4, GTF2IRD2, GTF2IRD2B, GTF3C2, GTF3C4, GTF3C6, GUCA1A, GUCD1, GUSB, GYG1, GYS1, H2AZ2, H2BC12, H2BC5, H4C5, H4C8, H6PD, HABP4, HACD3, HASPIN, HDAC6, HDDC3, HDLBP, HDX, HEATR1, HEATR5B, HECA, HECTD3, HEG1, HERPUD2, HHEX, HHLA2, HIC2, HIF1A, HIPK2, HIVEP3, HLA-B, HLA-DOA, HLA-DQA1, HLA-DRB1, HLA-F, HLTF, HM13, HMG20B, HMGB3, HMGN5, HNF1B, HNMT, HNRNPH3, HNRNPU, HOMER1, HP1BP3, HPRT1, HPS4, HS3ST3B1, HSD17B12, HSD17B8, HSD3B7, HSPA14, HSPA1L, HSPA5, HSPA8, HSPD1, HSPG2, HTR7, HTRA2, HYCC1, HYI, HYOU1, IAH1, IARS1, ICMT, ID3, IDH2, IDNK, IDS, IFFO2, IFI30, IFI35, IFT57, IGSF6, IKBKE, IL10RB, IL13RA1, IL1B, IL1RN, IL21R, IL27RA, IL4R, IL6, IL7, INCA1, INO80, INPP4A, INPP5A, INTS12, INTS3, IP6K2, IQGAP2, IRAK2, IRF8, IRS2, ISG20L2, ITGA10, ITGA11, ITGAE, ITGB1BP1, ITM2B, ITPRID2, IVNS1ABP, JAG1, JAKMIP2, JAM2, JMJD1C, JOSD1, KANK1, KANK2, KANSL1, KAT5, KAT6A, KBTBD7, KCNK5, KDM2A, KDM3B, KDM5A, KHDC4, KIAA0040, KIAA0753, KIAA1614, KIF23, KIF5C, KIFAP3, KLF11, KLF7, KLF9, KLHL18, KMT2A, KMT2C, KMT2E, KRABD2, KRCC1, KRTCAP2, KSR1, KTI12, LAG3, LAGE3, LAMTOR2, LAPTM4A, LAS1L, LASP1NB, LDLRAD4, LDLRAP1, LETMD1, LGALSL, LHFPL2, LHFPL6, LILRA3, LILRB5, LIMD1, LIMS1, LIPA, LMLN, LOC728392, LOC728743, LPAR2, LPCAT3, LPIN1, LPO, LRP8, LRRC1, LRRC20, LRRC27, LRRC3, LRRC37A3, LRRC37B, LRRC59, LRRCC1, LRRK1, LRRN2, LSS, LTA4H, LTBP2, LUC7L3, LY9, LYPD3, LYSMD1, LYSMD4, LYZ, LZTS3, MACC1, MACF1, MAF, MAFF, MAGED2, MAGEF1, MAML3, MAN1C1, MANBAL, MANF, MAOA, MAP1LC3A, MAP2K1, MAP2K5, MAP3K1, MAP3K12, MAP4, MAP4K2, MAP7D3, MAPK1, MAPK13, MAPK3, MAPK6, MAPRE1, MARF1, MAST2, MBD5, MBNL3, MBTPS2, MCEMP1, MCM7, MCMBP, MCTP1, MDN1, ME1, MED10, MED27, MED7, MEF2C, MEFV, MEP1A, METTL1, METTL6, MFHAS1, MFSD12, MFSD2A, MGLL, MGMT, MGST2, MICAL1, MICAL2, MICAL3, MIS18BP1, MKLN1, MLH3, MMP12, MMP25, MOB3B, MOCOS, MON2, MORC2, MOV10, MPC2, MPHOSPH10, MPZL1, MPZL2, MR1, MRM2, MRPL24, MRPL30, MRPL36, MRPL37, MRPL51, MRPS15, MRPS18C, MRTFB, MRTO4, MS4A6A, MSL2, MTCH1, MTF1, MTFR2, MTHFD1, MTMR11, MTMR14, MTMR3, MTMR8, MTOR, MTRR, MYCBP2, MYDGF, MYL6, MYL9, MYLIP, MYO18A, MYO1D, MYO1E, MYO9A, MYORG, MYOZ1, NAA16, NABP2, NAGS, NANS, NARS2, NAV1, NAXE, NBPF10, NBPF11, NBPF3, NBPF8, NBR1, NCAM1, NCAPD2, NCAPD3, NCAPH, NCKAP1L, NCOA4, NCS1, NDC1, NDRG1, NDUFS5, NEDD9, NEK4, NEK6, NEK9, NEMP2, NES, NEU1, NFE2, NFIL3, NFXL1, NHSL2, NIPBL, NIT2, NKIRAS2, NKTR, NLRC5, NLRP1, NLRX1, NME1-NME2, NME4, NMI, NOCT, NOM1, NOTCH2, NOXRED1, NPAT, NPC2, NPEPPS, NPM3, NPPA, NR1H3, NR3C1, NR3C2, NR4A3, NRBP1, NRBP2, NRF1, NRIP1, NRSN2, NSDHL, NSMAF, NSMF, NSUN4, NTAQ1, NUDCD3, NUDT19, NUDT9, NUMB, NUP153, NUP188, OCSTAMP, ODF2, ODR4, OLA1, OMA1, OMG, OPA1, OSBPL9, OSTC, OSTF1, OTUB1, OXCT1, OXR1, P2RX7, P2RY1, P2RY13, P4HA2, P4HB, PABIR1, PABPC4, PACS1, PAF1, PAG1, PALLD, PALS1, PAN2, PANK2, PAQR4, PAQR8, PARD6G, PARP11, PARP12, PAXIP1, PBX2, PCBD1, PCBP4, PCCB, PCDH1, PCDHGC3, PCIF1, PCK2, PCMTD1, PCNA, PCNX1, PCNX4, PCOLCE, PCOLCE2, PCYT2, PDCD11, PDE6G, PDGFA, PDGFRB, PDIA6, PDPR, PDSS2, PDZD8, PECAM1, PELI2, PEX26, PFKFB3, PFKM, PGAM2, PGM5, PHB2, PHF12, PHF21A, PHF7, PHF8, PHLPP1, PHLPP2, PI4KB, PICALM, PIGM, PIGO, PIGU, PIGV, PIGZ, PIP4P2, PIP5K1B, PIP5KL1, PITPNM2, PITX1, PIWIL4, PKIB, PLA2G15, PLA2G7, PLAAT3, PLAAT4, PLBD2, PLCD4, PLCL2, PLD2, PLEKHA2, PLEKHA5, PLEKHB2, PLEKHN1, PLGRKT, PLP2, PLPP3, PMEPA1, PMM1, PMP22, PNISR, PNPLA3, PNPO, PNRC2, PODXL, POGLUT3, POGZ, POLDIP3, POLE4, POLI, POLM, POLR1B, POLR1F, POLR2A, POLR2H, POLR2J3, POLR3C, POMT2, POU3F1, PPARA, PPFIBP1, PPHLN1, PPIAL4A, PPIAL4C, PPIB, PPIE, PPM1E, PPM1G, PPM1L, PPM1N, PPP1R10, PPP1R12A, PPP1R2, PPP1R7, PPP2R1A, PPP2R1B, PPP2R2A, PPT2, PREP, PRICKLE4, PRIM1, PRIMPOL, PRKAG2, PRKCA, PRKCH, PROCA1, PRPF38B, PRPF8, PRPS1, PRR14L, PRR15, PRR3, PRRC1, PRRG4, PRSS3, PSEN2, PSIP1, PSMA7, PSMB2, PSMB7, PSMD14, PSMD2, PSMD3, PSMD4, PSMD8, PTAR1, PTDSS1, PTGER4, PTGS1, PTGS2, PTK2B, PTPDC1, PTPN12, PTPN13, PTPRC, PTPRO, PTTG1, PUM2, PXDC1, PXK, PXMP2, PYGO2, QSER1, QSOX1, QSOX2, R3HCC1, R3HDM2, RAB10, RAB20, RAB32, RAB33A, RAB35, RAB42, RAB7A, RAD52, RAD9A, RALA, RALBP1, RANBP3L, RAP1GAP2, RAP1GDS1, RAPGEF3, RARG, RASA2, RASA4, RASL10A, RB1CC1, RBBP6, RBBP7, RBM11, RBM12, RBM17, RBM39, RBM41, RBM45, RC3H1, RCN1, RDH14, RENBP, RESF1, RETSAT, RFC2, RFC4, RFESD, RFWD3, RFX3, RFX7, RGL1, RGL3, RGMA, RGS2, RHBDD2, RHBDF1, RHOA, RHOC, RHOF, RHOU, RIMS3, RIPK3, RMDN3, RNASE6, RNF122, RNF135, RNF167, RNF181, RNF2, RNF32, RNF41, RPAP2, RPIA, RPL12, RPL36A, RPL36AL, RPLP0, RPN1, RPS17, RPS6KA5, RPS6KC1, RPS6KL1, RPSA, RRAS, RRM2B, RRP1B, RSPH4A, RTCA, RTL5, RTL6, RTL8C, RTN3, RUNX1, RWDD1, S100A11, S100A16, S100A5, S1PR2, SACS, SAE1, SALL2, SAP30L, SART3, SATB1, SAV1, SCD, SCD5, SDC1, SDC2, SDC4, SDS, SEC13, SEC14L2, SEC14L5, SEC31A, SEMA4D, SEPHS2, SERHL2, SERPINA1, SERPINB6, SERPINB9, SETD2, SETDB2, SETX, SF3B2, SF3B5, SFMBT1, SFPQ, SFXN1, SFXN3, SFXN4, SGK3, SGTB, SH3BP5, SH3PXD2B, SH3RF3, SHB, SHE, SHMT2, SHPK, SIDT2, SIGLEC11, SIRAL1, SIRPA, SIRT4, SKIC2, SLBP, SLC11A2, SLC12A6, SLC15A2, SLC18B1, SLC19A2, SLC23A3, SLC24A1, SLC24A4, SLC25A13, SLC25A15, SLC25A24, SLC25A26, SLC25A3, SLC25A30, SLC25A35, SLC26A6, SLC29A3, SLC2A4RG, SLC30A3, SLC30A4, SLC35D2, SLC35E1, SLC35E2B, SLC35F2, SLC37A1, SLC38A2, SLC38A5, SLC38A9, SLC39A6, SLC41A3, SLC50A1, SLC5A3, SLC61A1, SLC66A3, SLC6A8, SLC6A9, SLC7A6OS, SLC7A8, SLC9D1, SLTM, SLU7, SMARCA2, SMC4, SMG7, SMIM10L1, SMIM15, SMIM20, SMN1, SMN2, SMURF1, SNAPC5, SNCA, SND1, SNF8, SNIP1, SNN, SNRK, SNRNP25, SNTB1, SNU13, SNX24, SNX27, SNX9, SOCS5, SOX4, SOX8, SP3, SPACA6, SPARC, SPATA18, SPATA7, SPATS2L, SPEN, SPIDR, SPIN1, SPINT1, SPIRE1, SPNS2, SPOCD1, SPOPL, SPR, SPRED1, SPRN, SPRTN, SPRY2, SPTB, SPTLC2, SRPRA, SRSF6, SSH1, SSX2IP, ST13, ST6GALNAC2, STAC3, STAG1, STAM2, STARD13, STAT4, STAT6, STBD1, STING1, STIP1, STK32C, STK36, STMN1, STRAP, STS, STUM, STX16, STX6, STXBP5, SUCLG2, SUMF2, SUPT4H1, SUPT6H, SUPV3L1, SUV39H2, SVBP, SVIP, SYF2, SYP, SYT17, TACC1, TACSTD2, TADA2A, TAF3, TAF7, TAF8, TAP2, TARBP1, TARS2, TASOR2, TBC1D31, TBC1D3K, TBC1D5, TBC1D8, TBCD, TBX19, TCAF1, TCAF2, TCF20, TCF7L2, TCHH, TCN2, TDG, TDRKH, TEAD3, TECR, TENT4B, TET3, TEX22, TFAM, TFB2M, TFDP1, TFDP2, TFEC, TFPI, TG, TGIF2, TGM2, TGS1, THAP2, THUMPD3, TIMP2, TLCD1, TLE1, TLE4, TLK1, TLR1, TLR2, TLR6, TLR8, TM4SF19, TM9SF4, TMBIM1, TMC6, TMED6, TMEM120B, TMEM121B, TMEM126A, TMEM132A, TMEM135, TMEM138, TMEM141, TMEM169, TMEM191C, TMEM231, TMEM268, TMEM273, TMEM41B, TMEM52, TMEM60, TMEM70, TMEM71, TMEM80, TMEM8B, TMEM91, TMEM92, TMPO, TMPPE, TMT1B, TMX3, TNF, TNFRSF10D, TNFRSF11A, TNFRSF21, TNFSF10, TNFSF14, TNFSF8, TNIP1, TNRC6C, TNS3, TOM1L2, TOMM40L, TOP2A, TOR1AIP1, TOR3A, TP53, TP53INP2, TP53RK, TPCN2, TPGS2, TPM2, TPM3, TPMT, TPP1, TPR, TPRA1, TRAF3IP2, TRAF4, TRAPPC2L, TRAPPC9, TREM2, TRERF1, TRIM16, TRIM22, TRIM27, TRIM44, TRIM52, TRIM54, TRIM6, TRIM66, TRIM72, TRIO, TRMT6, TRMT9B, TRPS1, TRPT1, TRPV1, TRPV2, TRUB2, TSC22D3, TSFM, TSKU, TSN, TSPAN12, TSPAN17, TSPAN18, TSPOAP1, TSPYL1, TSR2, TTBK2, TTC32, TTC38, TTC39B, TTI2, TTK, TUBA1A, TUBA1B, TUBA1C, TUBB, TUBB1, TUBE1, TUT4, TUT7, TXLNG, TXNDC11, TXNDC15, TXNDC5, TZMP1, UBAP1, UBE2D1, UBE2F, UBFD1, UBL5, UBN2, UCP3, UGCG, UIMC1, ULK2, UNC13B, UPF3B, UPP1, UQCC2, UQCRC1, URGCP, USF1, USP1, USP11, USP2, USP27X, USP3, USP54, USP6NL, USP9Y, UTP25, UXT, VAC14, VAMP1, VAMP2, VANGL1, VAV2, VCPIP1, VIM, VPS13C, VPS25, VPS45, VPS52, VRK1, VSIG10L, VSIG2, VSTM2L, VWF, WDFY3, WDFY4, WDR1, WDR20, WIPF1, WIPI1, WLS, WNT11, WNT2B, WRNIP1, WWC2, XIRP1, XPOT, XRN2, XRRA1, XYLT1, YAE1, YBX1, YBX3, YKT6, YPEL2, YPEL4, YTHDC1, YTHDC2, YWHAE, ZBTB11, ZBTB14, ZBTB18, ZBTB38, ZBTB44, ZC4H2, ZCRB1, ZDBF2, ZDHHC18, ZDHHC21, ZDHHC5, ZDHHC7, ZDHHC9, ZEB2, ZFC3H1, ZFHX3, ZFP3, ZFYVE21, ZKSCAN1, ZMAT3, ZMYND8, ZNF106, ZNF12, ZNF143, ZNF148, ZNF182, ZNF189, ZNF24, ZNF25, ZNF26, ZNF275, ZNF3, ZNF33A, ZNF345, ZNF354A, ZNF37A, ZNF418, ZNF431, ZNF439, ZNF468, ZNF484, ZNF510, ZNF512, ZNF557, ZNF558, ZNF561, ZNF562, ZNF572, ZNF589, ZNF592, ZNF618, ZNF624, ZNF639, ZNF641, ZNF652, ZNF669, ZNF670, ZNF684, ZNF689, ZNF69, ZNF711, ZNF717, ZNF740, ZNF75D, ZNF763, ZNF780B, ZNF81, ZNF823, ZNF829, ZNF862, ZRSR2, ZSCAN29, ZZEF1

Column: mmc4.xlsx-A_Fig_3F-Unnamed_1
Caption: regulators of phagocytosis (RAPH1, RILPL2, TNS1, SCARB2) were markedly upregulated in MOs-M-CSF (Figure S3J; **Table S3**)  Table S3. related to Figure 3 and S3. Mean Cytokine Concentration and Mean Expression Values of Genes Expressed by Differentiated Monocyte Derivatives
Genes (5): CCL2, CXCL8, IL10, IL6, TNF

Column: mmc4.xlsx-B_Fig_S3J-L-Gene_Symbol
Genes (1172): AARS1, ABCA6, ABCA7, ABCB9, ABCD1, ABCF1, ABHD16A, ABL2, ACAD11, ACAT2, ACD, ACOT7, ACOX3, ACSL5, ACTA2, ACTN4, ADAM12, ADAM15, ADAM19, ADAM23, ADAM8, ADAMDEC1, ADAMTSL4, ADARB1, ADCK2, ADD3, ADHFE1, ADISSP, ADM, ADM2, ADO, ADORA2A, ADPRM, AEN, AGAP6, AGO2, AGPAT1, AGPAT4, AGRN, AHNAK2, AIP, AK2, AK3, AKT1, ALDH1A1, ALDH9A1, ALMS1, ALOX15, AMZ2, ANGPTL4, ANGPTL6, ANKDD1A, ANKRD20A1, ANKRD33, ANKRD37, ANO8, ANPEP, ANXA1, ANXA11, ANXA2R, AOAH, AP1G2, AP2M1, AP3D1, APBA3, APBB1IP, APOD, ARAF, ARHGAP10, ARHGAP21, ARHGAP23, ARHGEF7, ARID5B, ARIH2, ARL2, ARL4C, ARL6IP4, ARMCX1, ARPC5L, ARV1, ASAP1, ASCL2, ASMTL, ASNS, ASPSCR1, ATF4, ATG16L2, ATG4C, ATG9A, ATP13A1, ATP5F1D, ATP5ME, ATP6V0A2, ATP6V1B1, ATP7B, ATP8B4, ATRIP, AUH, AUTS2, AVPI1, AXIN1, B3GALNT1, B3GNT2, B4GALT4, BACC1, BAIAP2, BANP, BAP1, BATF3, BCAR3, BCKDK, BCL11A, BCL2L1, BCL9, BEX3, BEX4, BICRA, BLCAP, BLOC1S6, BNIP3L, BOLA2, BOLA3, BRD2, BRD9, BRICD5, BRPF1, BSG, BTAF1, BUD31, C12orf57, C17orf58, C19orf33, C1QA, C1QB, C1orf35, C1orf54, C2CD2, C5orf15, C8orf33, C9orf78, CA11, CA5A, CABIN1, CACNA2D3, CALCRL, CALM3, CAMK1D, CAPN15, CAPN3, CAPNS1, CARD9, CARM1, CASP1, CASZ1, CAV1, CAVIN1, CAVIN3, CBLB, CBR3, CCDC106, CCDC12, CCDC174, CCDC6, CCL13, CCL15, CCL17, CCL18, CCL2, CCL22, CCL23, CCL26, CCL5, CCNA1, CCNB1IP1, CCNE1, CCNH, CCR7, CD163, CD1A, CD1B, CD1C, CD1E, CD226, CD24, CD274, CD276, CD300A, CD59, CD80, CD86, CD99L2, CDC16, CDC42BPB, CDC42EP4, CDCP1, CDH1, CDH2, CDH23, CDK10, CDK5RAP2, CDK5RAP3, CDKN1A, CDR2L, CDS2, CEBPD, CENPT, CEP104, CEP112, CEP95, CERCAM, CERK, CFAP251, CFAP68, CFB, CFP, CHFR, CHLSN, CHMP1A, CHN2, CHST15, CIAO1, CIB1, CIRBP, CISH, CKB, CLDN1, CLDND2, CLEC10A, CLEC16A, CLEC1A, CLEC4A, CLEC4G, CLIC2, CLIP2, CLK1, CLSTN1, CLTB, CLYBL, CMC2, CMIP, CMTM8, CNN2, CNOT10, CNOT11, CNOT12, CNPPD1, COL9A2, COLEC12, COPS7B, COQ8A, CORO7, COX10, COX19, CPSF1, CPSF4, CPT1A, CPVL, CREB5, CRH, CRIP1, CSNK1D, CSNK1E, CSNK2B, CSRNP1, CST3, CST7, CTDSPL, CTNNAL1, CTNNBIP1, CTNS, CTPS1, CTPS2, CTSA, CTSL, CXXC1, CXXC5, CYB5D1, CYBC1, CYFIP1, CYP2R1, CYTH1, D2HGDH, DAB2, DAGLA, DAPP1, DARS1, DAXX, DBNDD2, DCAF12, DCANP1, DCTPP1, DDIT3, DDIT4, DDX24, DDX42, DEAF1, DENND1B, DENND4C, DGAT1, DGCR8, DGKA, DGUOK, DHCR7, DHPS, DHRS11, DHRS2, DHX30, DIABLO, DLGAP4, DMWD, DNAJB2, DNAJB9, DNAJC15, DNASE1L3, DNLZ, DNM1, DNPEP, DOCK1, DPP9, DRAM1, DRAP1, DTNA, DUOX1, DUOXA1, DUSP22, DUSP5, DUSP6, DYNC1H1, DYNC2I1, DYNLL2, DYNLRB1, DYNLT2B, DYSF, E4F1, ECH1, ECPAS, EEF2K, EFHD2, EGLN3, EIF2AK1, EIF2B4, EIF3B, EIF3D, EIF3G, EIF6, EMD, EML3, ENC1, ENHO, ENTPD6, ENTREP1, EPB41L3, EPCAM, EPHX1, EPN2, ERAL1, ERN1, ESPNL, ESYT2, ETFB, ETNK1, ETV3, ETV5, ETV6, EVL, EWSR1, EXOC2, EZR, FAAP20, FABP5, FAIM2, FAM110A, FAM13A, FAM234A, FAM43A, FAM50A, FASN, FASTKD4, FBXL15, FBXL6, FBXO31, FBXO44, FBXO7, FCER2, FCHO1, FERRY3, FES, FGD2, FGFRL1, FGL2, FHL2, FHOD1, FIP1L1, FLNB, FOSB, FOXC1, FOXD2, FOXJ2, FOXK1, FOXN3, FOXO1, FOXQ1, FUCA1, FURIN, FYN, FZD2, FZD3, GADD45A, GADD45G, GALC, GALNT18, GAPT, GARRE1, GAS6, GBE1, GBP5, GCGR, GCOM1, GDI1, GDPD5, GFOD1, GFRA2, GGT5, GID8, GIMAP5, GIMAP6, GIT1, GLIPR1, GLMP, GLS, GMEB2, GOLGA3, GOLGA8A, GOLGA8B, GPD1L, GPN2, GPNMB, GPR137, GPR34, GPR82, GPR84, GPSM1, GPT2, GPX1, GPX4, GRIN3B, GSDMD, GSE1, GSTP1, GSTT1, GTF2B, GTPBP3, H1-0, H2BC12, H3-3B, HACD1, HAGH, HARS1, HARS2, HDHD5, HELZ, HELZ2, HES4, HES6, HGS, HINT1, HLA-A, HLA-DMA, HLA-DOA, HLA-DOB, HLA-DQB1, HLA-DQB2, HLX, HMG20B, HMGA1, HNRNPUL2, HOMER2, HPS1, HPS5, HPS6, HPSE, HSH2D, HSP90AB1, HSPB1, HYAL3, HYCC1, IBA57, ICAM4, ID2, IDH3G, IER5, IFI27, IGF2BP2, IGFLR1, IL10RA, IL11RA, IL1B, IL1R2, IL1RN, IL3RA, ILRUN, IMP3, IMP4, INF2, INSIG1, INSIG2, INTS3, IPCEF1, IQGAP2, IRF3, IRF4, IRF8, ISYNA1, ITGA4, ITM2C, ITPR3, ITPRIPL1, JADE1, JADE2, JAG1, JUP, KATNA1, KBTBD8, KCNK6, KCTD12, KCTD13, KCTD5, KDM5B, KIF1B, KIF2A, KIFC2, KLF11, KLF2, KLHL3, KLHL35, KLHL8, KMT5B, KRT10, KRT17, KRTCAP2, L3MBTL2, LAD1, LAMP3, LARP1B, LARP4B, LCMT1, LDHD, LDLR, LILRA2, LMF2, LMO4, LPCAT4, LPP, LRBA, LRFN3, LRFN4, LRP5, LRRC37B, LRRK1, LTB, LTO1, LTV1, LUC7L, LUZP1, LY6E, LY86, LYPD3, LYSMD4, LZTR1, MACF1, MAD2L2, MADD, MAN1B1, MAN1C1, MAN2A2, MAOA, MAP1A, MAP1LC3A, MAP1S, MAP3K4, MAP4K1, MAPK8IP3, MAPK9, MAT2A, MAT2B, MATK, MATN2, MBP, MC1R, MCCC1, MCM3AP, MCOLN2, MCUR1, ME2, MED25, MED6, MEF2C, MEPCE, MERTK, MFSD11, MFSD12, MFSD6, MGRN1, MGST1, MICAL1, MID2, MKKS, MMP12, MMP25, MNT, MOCOS, MOSPD3, MPO, MRGBP, MRPL14, MRPL41, MRPL55, MRPS2, MRPS6, MRPS9, MRTFA, MSC, MSLN, MSMO1, MSR1, MTCH1, MTCL2, MTHFD1L, MUC1, MVB12B, MYG1, MYL12A, MYO18A, MYO1D, MYO9A, MYOM1, MYOM2, MYRF, MZF1, N4BP1, NAE1, NAGPA, NAIF1, NAP1L4, NAPRT, NCCRP1, NCF1, NCF4, NCKIPSD, NCOA1, NCOR2, NDEL1, NDFIP2, NDUFAF5, NEK3, NET1, NETO2, NFIL3, NFKB2, NFX1, NGRN, NHERF1, NIPA1, NME3, NMNAT3, NOCT, NOL12, NOP14, NOP2, NOP53, NOXA1, NPL, NPRL2, NRBP2, NRSN2, NSMCE4A, NSMF, NT5C, NTHL1, NUB1, NUDT16, NUP107, NUP93, OPTN, ORAI1, OSTC, OXLD1, P2RY11, P3H2, P4HA2, PACS1, PAFAH1B3, PALLD, PANK2, PANX2, PAOX, PAQR4, PARM1, PARP12, PARP3, PATL1, PAXX, PCOLCE, PCSK5, PDIA6, PDXK, PELP1, PEMT, PFKFB3, PFKFB4, PFKL, PFKP, PHETA1, PHGDH, PICK1, PID1, PIEZO1, PIGZ, PIM3, PIP5K1C, PIR, PITRM1, PKD1, PKD2, PLA2G15, PLAAT3, PLAU, PLCB2, PLD3, PLEKHF1, PLGRKT, PLPP1, PLPP3, PLSCR3, PLXNA3, PMEPA1, PMM1, PMPCA, PNCK, PNKD, PNN, PNPLA7, POGLUT1, POLD1, POLDIP3, POLE4, POLR1E, POLR2A, POLR3C, POLRMT, POMT1, PON2, PPARGC1B, PPDPF, PPFIBP2, PPIC, PPM1F, PPM1G, PPP1R13B, PPP1R14A, PPP1R16A, PPP1R16B, PPP1R7, PPP6R1, PPP6R3, PPRC1, PRKAB1, PRKCZ, PRKX, PRR14, PRRX2, PRSS3, PRXL2A, PSEN2, PSTPIP2, PTGES2, PTGS1, PTGS2, PTK6, PTMS, PTPA, PTPN7, PTPN9, PUF60, PURB, PYROXD2, QDPR, QSOX1, RAB10, RAB11FIP3, RAB2B, RAB30, RAB33A, RAB38, RAB40B, RAB4B, RAB7A, RAB7B, RAB8A, RABGAP1, RABGGTB, RAD23A, RAD23B, RAMP1, RANBP3, RANGAP1, RAP1GAP, RAPH1, RASA1, RASAL1, RASL10A, RASSF1, RASSF7, RB1, RBBP9, RBM10, RBM33, RBM42, RBMS2, RCAN1, RCE1, RCN1, RCSD1, REEP5, RELB, REPIN1, RFTN1, RFX5, RHBDD2, RHBDF1, RHBDF2, RHNO1, RHOC, RHOQ, RHPN1, RILPL1, RILPL2, RIMS3, RIPK1, RIPK2, RMI2, RNASEH1, RNF10, RNF114, RNF121, RNF126, RNF19B, RNF31, RNF40, RNH1, ROBO3, ROGDI, ROR2, RP9, RPL14, RPL36AL, RPL8, RPS15, RPS6KB1, RPS6KB2, RPUSD2, RRP1B, RRS1, RTKN, RTN2, RUBCN, RUFY4, RUNX1, RUSC1, RWDD1, RYR1, SAMD9L, SAMSN1, SAT1, SBF1, SC5D, SCARB1, SCARB2, SCD, SCN9A, SCRN1, SDHA, SELENOP, SEMA4A, SEPHS1, SERGEF, SERPINB8, SERPINF2, SERPINH1, SESN1, SETD1A, SETMAR, SF3A2, SF3B5, SFXN5, SGF29, SGMS1, SGSH, SGSM2, SH3GLB2, SHC1, SHFL, SHMT2, SHPK, SIGLEC10, SIGLEC16, SIX5, SKIC2, SLAMF1, SLAMF6, SLAMF9, SLC11A2, SLC16A10, SLC17A9, SLC18B1, SLC1A5, SLC23A2, SLC25A20, SLC25A23, SLC25A25, SLC25A28, SLC25A29, SLC25A38, SLC26A6, SLC27A3, SLC2A1, SLC33A2, SLC35A4, SLC35D2, SLC35E3, SLC37A1, SLC39A1, SLC39A3, SLC45A4, SLC46A3, SLC49A4, SLC4A11, SLC52A2, SLC66A2, SLC75A1, SLC7A1, SLC7A5, SLITRK4, SLX4, SMDT1, SMG7, SMPD2, SMS, SNAPC4, SNCA, SNRNP200, SNRPA1, SNX8, SOCS1, SORBS3, SOX8, SPATA20, SPATS2L, SPI1, SPINT1, SPINT2, SPOP, SPOUT1, SPR, SPSB3, SPTAN1, SQLE, SRI, SRRM2, SRRT, SRSF6, SS18L2, ST3GAL4, ST6GAL1, STAMBPL1, STARD10, STARD7, STARD8, STAT4, STAT5A, STAT5B, STK26, STK4, STRADA, STX2, SUCNR1, SULT1A1, SULT1A3, SULT1A4, SUOX, SUPT16H, SUPT5H, SURF6, SUSD2, SYN1, SYT17, TACSTD2, TAF6L, TAGLN, TAMM41, TAP1, TAX1BP3, TBCB, TBCD, TBX19, TCEA2, TCF3, TDP1, TENT4A, TENT5A, TESC, TGFA, TGM2, THBS1, TIGD5, TK2, TLE5, TLN2, TLR7, TMC6, TMEM123, TMEM127, TMEM134, TMEM259, TMEM45A, TMEM50B, TMEM70, TMEM71, TMEM87A, TMEM91, TMEM94, TMPRSS13, TMUB1, TMUB2, TNFRSF10B, TNFRSF14, TNFRSF4, TNFRSF6B, TNPO2, TNS1, TOMM34, TOMM7, TOP1MT, TOP6BL, TP53BP2, TPD52, TPM1, TPM2, TPMT, TPR, TPRG1, TPST2, TRABD, TRAF1, TRAF5, TRAFD1, TRAP1, TRAPPC12, TREML2, TRIB3, TRIM26, TRIM28, TRIM39, TRIP10, TRIP6, TRMO, TRPM4, TRPT1, TRPV2, TSC22D3, TSC22D4, TSKU, TSPAN15, TSPAN17, TSPAN32, TSPAN33, TSSC4, TTC13, TTC7A, TTC9C, TTL, TTYH2, TUBB2B, TUBB3, TUBB6, TXN, TXNDC11, U2AF1L4, UBALD1, UBAP2L, UBE2F, UBE2I, UBE2L3, UBE2Z, UBE3A, UBL3, UBN1, UBQLN1, UBQLN4, UBXN1, UCKL1, UCP2, UIMC1, UNC119, UQCRC1, URGCP, USP5, UVRAG, VAC14, VAMP1, VAMP5, VARS1, VARS2, VASH1, VCL, VDR, VENTX, VNN2, VOPP1, VPS28, VSIG4, VWCE, WARS1, WASL, WDFY2, WDFY4, WDR1, WDR5, WDR6, WDR83OS, WFS1, WLS, WNT5B, WRNIP1, XPC, XPNPEP1, XPNPEP2, XPO6, XXYLT1, YJU2B, YPEL5, ZBTB17, ZBTB46, ZBTB48, ZC3H3, ZC3HAV1, ZC3HC1, ZCCHC7, ZDHHC18, ZFAND2A, ZFP36L1, ZFP36L2, ZFYVE19, ZGPAT, ZNF280D, ZNF296, ZNF317, ZNF34, ZNF366, ZNF503, ZNF544, ZNF564, ZNF580, ZNF581, ZNF589, ZNF668, ZNF787, ZNF827, ZNHIT3, ZRSR2, ZSCAN18, ZSCAN21

Column: mmc5.xlsx-A_Fig_4D-Gene_Symbol
Caption: (n = 4). Expression values, z-transformed, scaled (–3 [blue] to 3 [red], raw data, **Table S3**)  Table S4. related to Figure 4. Cluster-Specific Mean Expression Values of Genes Expressed in In Vitro Differentiated Monocyte Derivatives
Genes (841): AAR2, ABCD1, ABCF1, ABCG1, ABHD12, ABTB3, ACAD8, ACAP2, ACBD3, ACOT13, ACTR3, ACVR1, ADAM10, ADGRE3, ADIPOR2, ADRM1, ADSL, AGTRAP, AIFM1, AIP, AKR7A2, AKT1, ALDH2, ALG14, ALMS1, ALOX15, AMY2B, ANXA2, ANXA5, AP1M1, AP2M1, AP2S1, AP3B1, AP4E1, APEX2, APH1A, APPL1, ARF6, ARHGAP18, ARHGAP24, ARHGEF10L, ARHGEF7, ARID3B, ARID4A, ARIH2, ARL16, ARL2, ARL4A, ARL6IP1, ARMH3, ARPP19, ARV1, ASCL2, ASGR1, ATG9A, ATP11B, ATP2C1, ATP5MG, ATP6AP2, ATP6V0C, ATP6V1E1, B2M, BABAM1, BATF3, BCAR3, BCL2L1, BCL7B, BCLAF1, BEST1, BIN2, BLOC1S6, BLZF1, BNIP3L, BORCS7, BTF3, BTG2, BTK, BZW1, C18orf32, C1D, C1QA, C1QB, C1QC, C3orf38, C8orf58, C9orf72, CACNA2D3, CALM2, CAMK1D, CAMSAP2, CAP1, CAPZA1, CASP8, CAT, CBR3, CBX4, CCAR1, CCDC25, CCDC92, CCL17, CCNA1, CCNC, CCNH, CCR6, CCZ1B, CD164, CD1A, CD1B, CD1C, CD1D, CD209, CD24, CD244, CD274, CD2BP2, CD300LB, CD46, CD48, CD81, CDC40, CDC42BPB, CDCA5, CDKN2D, CELF1, CEP19, CEP55, CEP85L, CEPT1, CFAP418, CFAP74, CHD1, CHMP1B, CIAO2A, CIB1, CIDEB, CKAP5, CLEC4A, CLEC4G, CLEC7A, CLIC4, CLK1, CNDP2, CNEP1R1, CNOT8, CNPY3, COLEC12, COMMD3, COMMD4, COPB2, COPS6, COQ6, CPPED1, CPT1A, CPT2, CRCP, CRISPLD2, CSF3R, CSGALNACT2, CSNK1D, CSNK2B, CTCFL, CTNNAL1, CTNS, CTSS, CX3CR1, CYBB, CYRIA, CYSLTR1, CYTIP, DAB2, DARS1, DCAF7, DCLRE1C, DCTN3, DCTN6, DCTPP1, DCUN1D1, DDHD2, DDIT3, DDX24, DDX51, DENR, DET1, DGUOK, DIABLO, DMAC2, DMC1, DNAJB14, DNAJB6, DNAJC8, DNASE1L3, DNMT1, DNTTIP2, DOCK7, DOLK, DPP9, DRC7, DSE, DUSP1, DUSP11, DUSP23, DYNLL1, E2F6, ECI2, EDC4, EDF1, EED, EEF1D, EEF2K, EEIG2, EFHD2, EID2B, EIF2S3, EIF3B, EIF3M, EIF4E, EIF4E3, EIF4G2, EIF6, EIPR1, ELF1, EMG1, EMP3, EPAS1, ERAP2, ERCC3, ERGIC2, EVI5L, EXOC2, EYA3, F5, F8A1, FABP5, FAM117B, FAM174C, FBXL15, FBXW7, FCAR, FCER2, FCGR1A, FCGR2B, FCHO2, FCN1, FERRY3, FFAR2, FGFR1OP2, FHIP1B, FIBP, FKBP14, FKBP1A, FNDC3A, FOLR3, FOXO3, FOXQ1, FPR1, FPR2, FPR3, FRG1, FXYD6, FYN, FYTTD1, G0S2, GABARAPL2, GALNT18, GAPT, GAS6, GAS7, GCH1, GEMIN6, GFOD1, GGA1, GIMAP8, GIT2, GJC1, GLIPR1, GLT8D1, GMPPA, GNA13, GNG2, GOLGA3, GOLPH3, GPBP1, GPN1, GPNMB, GPR68, GRK6, GSK3B, GTF2A1, GTF3C5, GYG1, H3-3A, HACD3, HAGH, HARS1, HAVCR2, HBB, HCCS, HECA, HERC4, HERPUD1, HGS, HHEX, HLA-DRA, HLA-F, HLX, HMGB2, HMGCL, HMGN2, HNRNPC, HNRNPH1, HNRNPH2, HOMER2, HPS6, HPSE, HSBP1, HSD17B11, HSD3B7, HSPB1, HSPE1, ID1, IDH1, IDH3B, IL15, IL18BP, IL1R1, IL21R, IL37, ILRUN, INF2, ING1, ING3, INIP, IRAK3, ITGA4, ITPRID2, IVNS1ABP, JADE1, JAG1, JKAMP, JMJD1C, KANSL1, KCNH6, KCNMB1, KIAA0513, KIF1B, KIFAP3, KLHL2, KRT17, KRTCAP2, L3MBTL2, LAMTOR1, LARP4, LCOR, LGALS3, LHFPL2, LIG4, LILRA1, LILRA5, LILRB3, LIN9, LMF2, LMNA, LMNB1, LPP, LRFN4, LRRC40, LRRFIP1, LRRK2, LSM5, LSS, LTB4R, LYSMD4, MAGT1, MAOA, MAP1A, MAP3K3, MAP3K7CL, MAPK7, MAPKAPK5, MAPRE2, MATR3, MBD4, MBNL2, MCEMP1, MCL1, MCM4, MCM6, MCMDC2, MCRS1, MCTP1, MCUR1, MDH1, MED13, MED7, MEFV, MERTK, METTL13, METTL21A, METTL22, METTL9, MGRN1, MIDEAS, MKKS, MLEC, MMP12, MOB3B, MOCOS, MPEG1, MPP7, MPV17, MPZL2, MRC1, MRFAP1L1, MRPL13, MRPL19, MRPL20, MRPL23, MRPL27, MRPL35, MRPL54, MRPL55, MRPS11, MRPS31, MSN, MSRA, MTCL2, MTHFD2, MTMR11, MTPN, MVP, MYB, MYD88, MYL5, MYL6, N4BP1, NAA50, NACA, NAMPT, NBPF10, NCF2, NCKIPSD, NCOA1, NDE1, NDUFA11, NDUFA13, NDUFAF3, NDUFB10, NDUFB8, NECAP2, NEDD8, NFKBIZ, NHS, NIBAN2, NICN1, NIF3L1, NIN, NIPAL3, NLRP12, NLRP8, NMD3, NMNAT3, NOCT, NOD2, NPTN, NR1D2, NRGN, NRP1, NSDHL, NUCB1, NUDT21, NUMB, NUP133, NUP214, NUP54, NUP85, NXF1, OASL, OCIAD1, ORC5, OSM, P2RY11, P2RY6, P4HA1, P4HA2, PABPC1, PADI4, PAFAH1B3, PAG1, PAPLN, PARVG, PAXX, PCBD1, PCLAF, PCNX1, PDE4B, PDK4, PDRG1, PDXK, PELI1, PELI2, PELP1, PEX11B, PEX2, PFKFB3, PFKL, PGGHG, PID1, PIGC, PIGN, PIK3CG, PISD, PKD2, PLAC8, PLAGL2, PLAU, PLB1, PLCB2, PLEKHA1, PLEKHB2, PLGRKT, PLPPR2, PLSCR1, PLXDC2, PLXNC1, PNKP, PNPLA2, PNPT1, POP7, PPM1B, PPP1CB, PPP1R12A, PPP1R14A, PPP1R15A, PPP1R15B, PPP2CB, PPP3CA, PRCP, PRDX1, PRELID1, PROS1, PSAP, PSMC6, PSMD12, PSME3IP1, PTGES2, PTGS2, PTMA, PTP4A2, PTPRC, PTPRO, PXMP2, PYROXD2, QPRT, R3HDM1, RAB21, RAB24, RAB27A, RAB31, RAB37, RAB5A, RAB7A, RAB8B, RABGEF1, RAMP1, RANBP1, RANGRF, RAP2A, RAP2C, RARA, RASGRP2, RAX2, RBBP4, RBIS, RBM25, RBM3, RBM4, RBP7, RCSD1, RECQL, RELCH, REPIN1, RFLNB, RHBDL2, RHOA, RHOB, RILPL2, RIOK3, RIPK1, RIPK2, RIPOR2, RMI2, RNASE2, RNF149, RNF7, RNH1, RPAIN, RPL26L1, RPL27A, RPL3, RPL39, RPS15A, RPS19, RPS24, RPS27, RPS27A, RPS27L, RPS3A, RRN3, RSRC2, RTCA, RTL8C, RTN4, RTRAF, S100A12, S100A8, S100A9, S100P, S100Z, SAC3D1, SALL3, SAMM50, SAMSN1, SCAF8, SCN9A, SEC24A, SEC24B, SEC24D, SEC31A, SELL, SEMA3E, SEPTIN7, SERINC1, SERINC3, SERP1, SERPINA1, SERPINB8, SF3B5, SF3B6, SH3GLB2, SHFL, SHOC2, SHPK, SIK3, SKIC8, SLAMF1, SLAMF8, SLBP, SLC16A12, SLC16A3, SLC22A15, SLC25A19, SLC25A38, SLC25A51, SLC2A9, SLC33A2, SLC35A1, SLC35A4, SLC35E1, SLC38A2, SLC45A4, SLC5A8, SLC71A2, SLCO3A1, SLF2, SMAD5, SMAD7, SMARCA5, SMARCC2, SMARCD3, SNAPC1, SNRK, SNRNP35, SNUPN, SNX10, SNX14, SNX8, SOCS3, SOX4, SP100, SP110, SPATA13, SPATA6, SPG21, SPINT2, SPP1, SPTLC1, SRF, SRRT, SRSF11, SS18L2, SSH2, ST6GAL1, STAC, STAG2, STARD7, STK17B, STRADA, STRIP2, STX11, STX6, STX7, SULF2, SUMO1, SUMO2, SUOX, SYPL1, TAF15, TAF1D, TAGAP, TANK, TAOK2, TAPT1, TASL, TCAF1, TCP1, TDP2, TECR, TESC, TEX10, TFPT, THOC6, TKT, TLR6, TM9SF3, TM9SF4, TMED7, TMEM106B, TMEM131L, TMEM154, TMEM160, TMEM236, TMSB4X, TNFAIP2, TNFRSF8, TNFSF13B, TOP1MT, TPR, TRABD, TRAPPC12, TRAPPC14, TRAPPC4, TRIM33, TRIM44, TRIP6, TRIR, TRMT1L, TRMT5, TRPV2, TSC22D2, TSC22D3, TSN, TSPAN33, TSPO, TTC23, TUBA1B, TUBB, TWF1, TWSG1, TXNL1, TYMS, UAP1, UBA1, UBA3, UBE2A, UBE2H, UBLCP1, UFM1, UGP2, UHRF2, UIMC1, UNG, UQCRH, URGCP, USP49, USP8, USPL1, UTRN, VAMP7, VAMP8, VCAN, VDR, VEGFB, VIPR1, VKORC1, VNN2, VPS18, VPS26A, VPS37A, VPS41, VPS45, VSIG4, VSIR, VWA5A, WDR26, WDR43, WDR49, WDR54, WIPF1, WSB1, WTAP, XPNPEP3, XRCC2, XRCC6, XRN2, YBX1, YIF1B, YIPF1, YIPF4, YOD1, YPEL2, YWHAG, YY1, ZC3H15, ZDHHC1, ZFAND1, ZFP36L2, ZFYVE16, ZFYVE21, ZKSCAN2, ZMAT3, ZMYM5, ZNF12, ZNF14, ZNF146, ZNF217, ZNF296, ZNF350, ZNF366, ZNF420, ZNF430, ZNF493, ZNF544, ZNF549, ZNF557, ZNF644, ZNF652, ZNF654, ZNF682, ZNF69, ZNF766, ZRANB2
